Source: Rummagene, which extracts columns of genes from supplementary tables. Genes are given as human symbols even where the study used another organism, and not in the table's order.

Genes (24): ACTR1A AP2A1 ATP1A1 B2M CD47 CLTC EEF2 GAPDH GNAI2 GNAI3 GNB1 GNB2 ITGB1 LGALS3BP PSMA5 RAB10 RAN RAP1B RPS27A RPSA RRAS SLC1A5 SLC3A2 TSG101
Column: SupplementaryFile2.xlsx-Table_1-Unnamed_1

Genes (21): CANX COX5B EIF4B EIF4H ELOB HMGB1 HMGB2 HMGB3 KTN1 MAPRE1 NASP NOLC1 PDAP1 PFDN6 PGM2 PTMA SERBP1 SKP1 SLIRP TBCA VAPB
Column: SupplementaryFile2.xlsx-Table_1-B_Proposed_exclusion_markers

Genes (5): KRT13 LBH MMP9 PSG5 SLC2A14
Column: SupplementaryFile2.xlsx-Table_3-Unnamed_8

Genes (37): ASNS BATF2 CCL5 CCN2 CITED2 CXCL10 DUSP1 DYNLT2 EGR3 EIF4A1 EREG FOS FOSB GABARAP GADD45B GBP5 HERC5 IER2 IER3 IFIT1 IFIT2 IFIT3 IL24 IL6 JUN KLF4 KRTAP2-3 MARCHF1 MCTP1 NGF OASL PAM16 PDE4B RHOB RSAD2 SGK1 ZFP36
Column: SupplementaryFile2.xlsx-Table_4-Unnamed_8

Genes (317): ABCB6 ABCC4 ACAN ACOT7 ACTN1 ACTN4 ADAMTS12 ADGRG6 ADRM1 AFP AGRN AK1 AKAP11 ALB ALDH16A1 ALDOC ANXA11 ANXA3 AOC1 AP1M2 APEH APLP2 APOM APP APPL1 APRT ARF5 ARF6 ARR3 ATP5F1A ATP6V1B2 ATP8A2 AXL B3GNT3 B4GALT1 BAZ2A BGN BHMT BNIP1 BSG BTBD8 C1QBP C1R C6 C9 CALML5 CALR CAPZA2 CARHSP1 CBS CCDC102B CCT2 CD36 CD40 CD44 CD55 CDC37 CDH13 CDH3 CDKN2A CGAS CHMP1B CHMP4C CLDN4 CLEC3B CLIC3 CLU CNBP CNDP2 CNTN1 COL10A1 COL4A1 COL5A1 COL7A1 COPE COPS4 CORO1B CR2 CRYZ CSNK2B CTSD CYSTM1 DAPK2 DBN1 DCXR DDX5 DNAH6 DNAJB6 DNAJC15 DNM1 DOCK5 DPP4 DRC7 DSP EDIL3 EEA1 EEF1D EHD2 EIF3D EIF3M ELAVL1 ELOC ETF1 EXOSC6 EXT2 F13B FAP FBXO2 FGFBP1 FGG FN1 FRAS1 FUCA1 G3BP1 GALNT2 GBE1 GFM2 GGH GLO1 GNAI2 GNB1 GP1BB GPRC5B GSK3A GYS1 H1-4 HABP2 HDAC9 HECTD3 HEXB HMCN2 HMGCS1 HNRNPD HNRNPH1 HNRNPU HP HSPA2 HSPD1 HSPE1 IMPDH2 ITGA3 ITGB2 ITIH1 ITIH4 JCHAIN KCTD11 KHSRP KRT19 KRT6A KRT7 KRT8 LAMA2 LAMP1 LAMP2 LASP1 LCAT LDLR LFNG LGALS3BP LRP5 LTA4H LTBP3 LTBP4 LTF LUM MAL2 MAN2A1 MAN2B1 MAPRE1 MAPRE2 MAT1A MAT2A MATN3 MDH1 MDK METRNL MFGE8 MITD1 MON2 MUC1 MUC16 MVB12A NEDD4L NEGR1 NHERF2 NIBAN1 NIBAN2 NME1 NONO NPTX1 NRAS NRP1 NTN4 OXSR1 P4HA1 PACS1 PAFAH1B3 PARD3 PARK7 PCDH12 PCP4L1 PCYOX1 PDGFC PEBP1 PFAS PFKP PFN2 PKLR PLA2G7 PLCG2 PLTP PLXDC2 PNO1 PNP POLR1D PREP PROCR PROM2 PROS1 PRSS23 PSAT1 PSMA1 PSMA5 PSMA6 PSMB1 PSMB10 PSMB2 PSMB5 PSMB7 PSMC5 PSMC6 PSME3 PTK7 PTPN6 PTPRJ PTX3 PYCR3 RAB11B RAB13 RAB18 RAB1A RAB35 RAB5A RAB8B RAC2 RALA RAP2C RGN RHOG RPL23A RPL24 RPL29 RPL34 RPL35 RPS16 RPS19 RPS6 RPS8 RTN3 SAR1B SBDS SEC31A SEMA5A SEMA7A SEPTIN2 SERINC5 SERPINA7 SERPINB6 SERPIND1 SF3B5 SFPQ SGTA SH3BGRL3 SHMT1 SLC16A1 SMPDL3B SNAP23 SNED1 SNRNP35 SORL1 SOS1 SPINT1 SPOCK1 SRM SRSF3 SSC5D ST6GALNAC2 STOM STOML3 STRAP SULF2 TACSTD2 TAOK3 TCP1 TF TFG TGFB1 TIGAR TM4SF1 TMOD2 TNN TOP1 TOR1B TSPAN6 TUBB4A TUBG1 TXNL1 UBE2M UMPS UNC13D USP47 VPS28 VTA1 WDR91 XPNPEP3 YES1 ZNF638
Column: SupplementaryFile2.xlsx-Table_5-Supplementary_Table_5_List_of_differentially_abundant_proteins_in_Exo-CoPa

Genes (33): ACAN AFP ALB AMDHD1 AOC1 BHMT CALML5 CD109 COL18A1 COL4A1 COL4A2 DNAH8 DRC7 EIF4G2 EML2 FUCA1 GLIPR2 HSPD1 IDH1 KRT10 KRT2 MAPRE2 NEDD4L OGN PCDH12 PGM1 PLAU PNO1 RCN3 RGN SERPINF1 TFPI2 VPS37B
Column: SupplementaryFile2.xlsx-Table_8-Supplementary_Table_8_List_of_differentially_abundant_proteins_in_Exo-CoSe

Paper: PMC13506776
